Paper: PMC10731701
Source: Rummagene, which extracts columns of genes from supplementary tables. Genes are given as human symbols even where the study used another organism, and not in the table's order.

Column: 13567_2023_Article_1251.nxml--Common_name
Caption: Vi, of which the oxidoreductase dihydroorotate dehydrogenase (DHODH) showed a probability of 1 (Table **3**)  Proteins targeted by vidofludimus (only the top 10 proteins are listed)DHODHEGFRFGFR1PPARGAKR1B1PYGLPYGMPPARAMMP12ADAMTS5
Genes (10): FGFR1 DHODH ADAMTS5 PPARA PYGM MMP12 PPARG PYGL AKR1B1 EGFR
